Gene lists read by software from the paper's tables and supplementary files (Rummagene). Names were converted to human gene symbols, whatever the organism studied; row order is not kept.

Genes (9): ADGRL3, ANKRD11, FMN2, GBE1, GINS1, LRRTM4, PAX5, RFX2, SLC35B3
Column: OCR-28-159.nxml-TABLE_1-Candidate_Genes

Paper: PMC11701952
